Paper: PMC11697022
Gene lists read by software from the paper's tables and supplementary files (Rummagene). Names were converted to human gene symbols, whatever the organism studied; row order is not kept.

Column: 41467_2024_55379_MOESM1_ESM.pdf-0-Gene_Symbol
Genes (29): CLIC2, CLNS1A, KCNG2, CACNA2D4, KCNJ12, CACNA1E, KCNG1, KCNJ11, CACNG2, CACNA1B, KCNAB2, CACNB2, CLIC4, CLCN7, CLCN5, KCMF1, KCNC2, CLIC3, CLIC5, CACNA1S, CACNA2D1, CLCA4, KCNC3, CLCN4, HCN3, CACNA2D2, CLIC1, CLIC6, CLCN3

Column: 41467_2024_55379_MOESM1_ESM.pdf-1-KCNJ15
Genes (29): P2RX4, P2RX7, SCN11A, KCNT1, TMC8, TRPC6, P2RX1, KCTD1, KCNN4, SCN10A, KCNMA1, SCN5A, TMC6, TRPC4, TPCN1, TRPM2, KCTD14, KCNJ2, KCTD21, KCNV2, KCNS3, KCTD20, KCTD12, P2RX5, SCNN1B, KCTD10, KCTD15, KCNJ3, KCNMB2

Column: 41467_2024_55379_MOESM1_ESM.pdf-2-TRPM4
Genes (5): VDAC3, VDAC2, VDAC1, TRPV2, TRPV4

Column: 41467_2024_55379_MOESM1_ESM.pdf-3-Gene_Symbol
Genes (20): ATP6V1C2, ATP5F1B, ATP5F1A, CTNS, ATP1A3, ATP1B1, FXYD2, ATP6AP2, MAGT1, ATP5PO, ATP5ME, ATP5MG, ATP1A1, GET3, ATP1A2, ATP4A, MMGT1, IST1, MCU, ATP6V1A

Column: 41467_2024_55379_MOESM1_ESM.pdf-4-SLC10A1
Genes (23): SLC22A11, SLC22A5, SLC12A4, SLC12A3, SLC12A6, SLC22A8, SLC13A2, SLC13A3, SLC1A1, SLC12A2, SLC15A2, SLC12A5, SLC22A12, SLC1A3, SLC12A1, SLC22A6, SLC12A7, SLC22A13, SLC1A5, SLC10A1, SLC16A1, SLC22A2, SLC24A2

Column: 41467_2024_55379_MOESM1_ESM.pdf-5-SLC25A1
Genes (24): SLC26A9, SLC2A3, SLC40A1, SLC36A2, SLC34A2, SLC3A1, SLC29A1, SLC2A5, SLC2A2, SLC26A2, SLC26A4, SLC2A14, SLC2A4, SLC2A1, SLC37A2, SLC35D2, SLC26A11, SLC25A37, SLC26A8, SLC26A6, SLC2A12, SLC3A2, SLC25A3, SLC34A1

Column: 41467_2024_55379_MOESM1_ESM.pdf-6-SLC44A2
Genes (24): SLC7A11, SLC4A11, SLC4A8, SLC9A3, SLC4A7, SLC5A5, SLC5A3, SLC4A4, SLC5A6, NHERF2, SLC6A14, SLC8A1, SLC5A10, SLC6A13, NHERF1, SLC4A2, SLC5A2, SLC5A8, SLC5A1, SLC5A12, SLC9A1, SLC7A5, SLC4A1, SLC5A9

Column: 41467_2024_55379_MOESM1_ESM.pdf-7-SLC9A4
Genes (6): SLCO4A1, SLCO1A2, SLC9A9, SLCO4C1, SLCO3A1, SLC9A8
